Paper: PMC2851204
Source: Rummagene, which extracts columns of genes from supplementary tables. Genes are given as human symbols even where the study used another organism, and not in the table's order.

Column: v1.xml-TABLE_VI-Gene
Genes (7): APC, HIC1, MEN1, MGMT, MLH1, RASSF1, TIMP3
